Gene lists read by software from the paper's tables and supplementary files (Rummagene). Names were converted to human gene symbols, whatever the organism studied; row order is not kept.

Genes (862): PSMD14, CA12, ZNF646, NCOA2, SFPQ, UNC13D, TRPV6, CELSR3, PRXL2C, DLC1, PRR20B, KCNQ3, ARHGAP40, BRD2, PIEZO2, NTRK3, ALG13, MXI1, IRAK2, PLEKHG3, ZNF157, WDR33, MPP1, MKI67, IPO7, ELF4, CD44, ATL2, BAIAP3, SCEL, LTB, PXDN, SYNPO2, SPG7, HR, SLC45A4, PCED1A, BEX3, PRR20D, NBPF6, ZNF566, NR1D1, RIPOR2, CNTN6, NAV3, CEP55, ZNF665, HPS4, MTRF1L, NUMA1, LCT, CNOT12, MRAP, TBKBP1, NDUFB7, PNISR, HOXA2, DNHD1, CCBE1, CHD7, SFTPD, CTBP1, CAMSAP1, ZC3HAV1, PPP1R14A, IQSEC3, LUZP1, RFX7, BAHCC1, CTBP2, ABHD14B, PRRC2A, CABIN1, GEN1, CUX2, PHF1, ZNF879, CSDE1, CEP152, FTSJ3, C14orf132, SPATA20, NFKBIZ, POU5F1, UBAP2, ZNF331, NFYC, COL21A1, CUL3, ZNF205, SYNE2, TXLNA, C16orf46, SRCAP, TSPOAP1, RAD21L1, GRIN2C, MAPK8IP3, TTN, MIDEAS, ACIN1, ATRIP, MAP3K11, ZNF468, KRT13, COL22A1, SLC52A1, ZNF697, QSER1, ZNF513, GOLIM4, DENND1B, ZNF213, COL4A6, RAB44, NR3C1, RPL4, ZNF559, C14orf93, NOTCH1, ASAP3, EEA1, PLEC, CADPS2, MYOCD, COL1A2, KRT10, C1QA, BMP2K, CBFB, A2M, MED13, COL4A5, FOXK1, GPATCH8, STAT5A, PPIL2, SMG5, ARHGAP6, TSG101, LTBP1, RECQL5, MMP25, SH2B1, HIVEP2, PASD1, PRR12, ATP2B2, ZNF527, PTH2R, TMEM127, ZCCHC24, ROBO3, SPATA31C1, VTA1, CYSTM1, MLLT10, FAM220A, GOLGA1, PPM1M, JADE2, WFIKKN1, CCDC15, FLNC, GIGYF1, C1QTNF2, USP44, ASXL3, PODXL, IQCN, ACTR8, UBE2J2, TYRO3, PPP1R3C, SF3A2, KCNRG, ZKSCAN8, MAP1A, HCLS1, PPP1R3F, GLMP, AGFG2, KCNV1, TP63, MEA1, COL4A1, PLEKHA4, C8orf88, MYPN, DYRK2, MSANTD3, TCP11X2, PARD6G, ACAP3, CGN, POGZ, SOX10, GJA4, GGT6, MYLK3, CLIC6, NCKAP5L, FNDC3B, DAB2, SIPA1L1, CEP170B, CCDC185, SSBP4, FIGNL2, WDFY4, PALD1, FNBP4, CAP2, MARCOL, PCDH17, RP1L1, DISP2, ZMIZ1, PRDM15, LTBR, ZNF229, SPAG8, MARCO, PRRG2, CCDC190, PPARGC1A, OTOG, PRICKLE2, SEMA6D, ALDH1B1, SETBP1, PSORS1C1, CCDC102B, PNMA8A, GSE1, GOLGA8K, SP6, MGA, MAML3, ZNF813, MACF1, BCL9L, PABPC3, HCN4, MGAT5, PGGHG, AAK1, MYB, BZW2, CDKL5, FAM222B, RAB29, ARL13B, SPAG9, IFT88, MON1B, SMG7, GOLGA8R, SLX4, POU3F1, C18orf54, GPS2, DSPP, TNRC18, TMOD3, ZC3H13, ZNF888, LRIG1, GON4L, SAFB2, NFIL3, PTCD3, MTCL3, ARHGEF11, RPL27, EPS15, PNLIP, ERN2, GTF2IRD2B, TRARG1, NCKAP5, HIVEP1, ARHGEF15, OXER1, AFF2, ZNF587B, ZNF391, COL25A1, AKNAD1, ZNF347, MOV10, MRGPRX2, FAM110C, ZSCAN20, CEBPA, CCSER2, MB, NSMF, NCOA1, TBC1D24, FILIP1L, GLI1, YY1AP1, IRF5, NRXN1, ZNF467, ATXN3L, ZBED4, HELZ, SNUPN, TASOR2, TPR, NLGN4Y, ZNF850, COL17A1, ZNF814, KBTBD7, PTK2, RERE, OBI1, NBPF4, ZDHHC14, NYNRIN, TTLL11, UBE2O, ONECUT1, PLCH1, NMBR, OBSCN, GTF2F2, SYNCRIP, EIF2B5, NUDT1, GGA2, MYO15A, RIF1, EPC2, ATG16L2, ADRB2, BEND3, ZNF282, ZNF616, PTF1A, GOLGA8N, ZNF23, GOLGA8H, ITGA7, OGFRL1, CNN3, MUC2, WDPCP, ARHGEF28, MAP2, ZEB2, CEP95, CUL9, POU4F3, COL1A1, NIPBL, ANK1, ITSN2, TSGA10IP, GOLGA8J, NUDT14, ZNF865, OSGIN1, PYGO1, ZNF345, TPTE2, ISL1, ADAMTS17, PLA2R1, CNNM1, TFAP4, HNRNPU, ZNF839, SGTA, PROSER1, GALNT1, RPUSD3, TLN1, AK8, ALPK3, CXCR1, COL9A1, COL18A1, UTRN, CCDC180, DNAH10, IRF2BP2, CALHM5, CDH11, ZNF316, WHAMM, ANKRD13A, FOXB2, GOLM1, SMIM17, DNAJB12, TRPV2, PALM2AKAP2, SCAMP2, MEPE, TNR, C17orf113, BGLAP, MYBL1, ADNP2, THAP3, CAP1, TAF4, ASAH2, ARHGAP24, GPSM3, AMOT, ZNF835, BUB1B, TRPS1, ZFP3, AHNAK2, IRS1, GTF3C4, TOP3A, SLC17A6, TCF20, RELA, IPO11, ASTL, ARHGEF17, SCAF4, PALB2, COL7A1, PARP10, RBAK, ZNF84, PTPRK, GMIP, COL5A2, APEX2, PDZD2, TRIM66, CHEK1, LILRB4, KBTBD6, CDY2B, CAPRIN2, GPRASP1, FAM186B, MTHFSD, NFAT5, ZNF786, ZBTB42, DOCK11, GOLGA8M, CRH, TNRC6B, ZNF630, RWDD1, FAM124B, ZNF711, BRD7, PRR30, WNK3, SMARCC2, DTHD1, MAMDC2, CRACDL, SCYL2, KDF1, PSTPIP1, DMD, NECAP2, TSPYL2, KRT2, POU5F1B, NCAPG, SSX5, RTBDN, NCK1, WASF2, TSLIG3A, HDAC4, DAB1, TMEM131, ASCC1, SLC12A7, FAM171B, STOX1, PRDM2, USP21, ORC3, MASP1, CD248, KANK1, MPZL1, CUX1, TTC14, GTF2IRD2, SNRPA1, INTS2, POU6F1, ZFX, NCOA6, CEP295, CCDC33, ATP1B4, RIMS2, FNDC3A, SNX19, SIPA1L3, TAF15, CHD9, GOLGA2, KGD4, MAP3K9, MORC3, DMXL2, LRRFIP1, PRRC2B, DNAAF8, PSPC1, SH3RF3, COL24A1, IRF7, CDCA4, DRICH1, PCNX2, RTF1, JUP, WIPF1, PRR20C, CLSTN3, PCED1B, CELSR2, UBR4, COL27A1, SMARCAD1, SPEM3, CDYL2, ZIM3, BRCA2, LGALS9, PPP6R1, COL6A6, RIPPLY2, ZNF461, RIN3, GAK, IGFN1, PRKD1, ZFP28, SAMD4A, STARD8, STAG3, ZNF202, FASTKD5, HNRNPDL, SMAD4, COL4A4, USF1, EBLN1, TRIP6, MBL2, COL9A3, COL14A1, MS4A15, C1QL2, BICD1, SRARP, SNX1, DRAP1, PIGO, PPM1E, PPP1R26, NOL8, BMPR2, EARS2, ROBO1, GTF2IRD1, ZC3H12C, PHACTR1, ZMYND10, CDK2AP2, GOLGA8O, RBSN, PCDH12, COL3A1, ZNF35, ZNF776, UBAP2L, MORC4, EEF1AKMT4-ECE2, CRACD, DNAH17, ETV1, TBC1D22A, HNRNPD, CD300LD, LZTS1, LARP1, MICA, S100PBP, C1QC, TNFRSF13B, MADD, KMT2E, UBA5, RHNO1, ADGRB1, IGSF9B, ARHGAP20, POLR3D, TMDD1, ZNF280D, SOX8, ZNF641, ANKRD53, COPRS, RNF44, SAMD3, KIF23, APC, SAXO5, VSIG10, MDH1B, PLEKHH3, FUS, ARHGAP17, RIGI, MAFB, C8orf58, SLC12A6, MAT2A, NHSL2, ZNF383, USP9Y, HS6ST3, CDY1B, SS18, ZGRF1, ZNF717, PABPC1, CRYBG3, MAGED1, NFKBIL1, RLN3, TLR9, LAMC2, FRAS1, KMT2C, INSYN2B, COL6A1, TRDMT1, CAD, ROR1, PLSCR1, BACC1, GAST, AMY1C, VASH1, TRAF3IP2, ZDBF2, NR4A2, CCDC88B, PPFIA4, PTGFRN, PLSCR2, ARPP21, KARS1, RELT, ZFHX2, HOMER3, KIAA1549L, NEK3, PCLO, STAT5B, LMOD3, GIT1, ZKSCAN7, PRR20A, ZNF761, PRTG, MUC5B, IL2RB, PCARE, MRTFA, MEIS1, C8orf34, CCNT2, CLPX, SPATA31C2, TXNRD1, COL4A2, UBXN7, ZNF567, SSBP3, KLHDC4, USP1, ZNF207, ALMS1, COL20A1, SUGP2, COL13A1, FAM120A, SLC4A5, COL16A1, CEP41, GAREM2, FAT2, JPH1, MAP7D2, ALDH4A1, COL19A1, SLC26A9, MAGEC1, SIN3B, NRG1, SHROOM3, B4GALNT3, RPTN, HAUS8, PPIL4, CENPF, STK17B, WNK2, KRT1, HRC, ARHGEF9, SEC16A, ZSWIM1, PHF12, CELF4, RUFY2, MISP, ITGB4, DMRT2, ARID5A, CD101, ZNF470, CLSTN1, ZNF816, HECW1, LIFR, PPM1G, UBN2, LARP1B, TRDN, PRICKLE3, TRIM46, AHDC1, ADPRM, TET1, DPP6, C1orf87, PSD2, DNAJB11, SH2D4A, PHLDB3, SMARCC1, NKTR, PLCH2, KMT2D, TNS1, SENP6, SH3PXD2A, BCL11A, SUN3, TRIM24, ZNF16, PPP2R3A, SH3PXD2B, LPP, LONRF3, MCM6, GRID2IP, FXN, ZNF765, PPP1R15A, SSC5D, JAKMIP2, ECE2, SIGLEC7, NES, PHF21B, ZNF552, ZNF770, HIC2, RIMBP2, ZNF25, CHERP, ERAL1, CSAG1, MYBPH, KLHL6, MECOM, ZSCAN2, REV3L, COL6A3, RBM12, PARG, DYSF, SCD, MR1, ADGRF5, RUNX2, COL5A3, AVIL, ZNF175, ZNF438, KIAA1210, EVC2, CIMIP7, KASH5, EP400, P3H1, ZSWIM8, SH3GL1, STRN, SF1, GPR179, MAML1, COL2A1, ZNF28, NSD3, HSF5, ALKBH1, IFT81, CD83, RABL6, COL4A3, FAT4, WDR44, ITPR2, ABCB4, NCOA3, COLEC12, PDIA4, CFAP46, PPP1R18, ZNF575, GCC2, VPS13D, ZNF691, SHC1, EAF2, PRR20E, ZNF836, STON1, NOS3, NLRC5, MRTFB, ASPNAT, LEMD2, INSYN2A, XIRP1, PRSS53, XRCC5, OTUD3, SLA2, DST, CACNA1A, BLTP3A
Column: elife-64256-supp8.xlsx-PSSMsearch_results-GeneName
Caption: proteome for potential cleavage sites, yielding a total of 746 cytoplasmic proteins (Figure 5D; **Supplementary file 8**)  PSSMsearch results

Genes (8): PLEKHA4, WDR33, TSG101, NLRC5, MAGED1, GAK, ZC3HAV1, PLSCR1
Column: elife-64256-supp8.xlsx-Validated_proteins-GeneName
Caption: proteome for potential cleavage sites, yielding a total of 746 cytoplasmic proteins (Figure 5D; **Supplementary file 8**)  PSSMsearch results

Paper: PMC7861617
